Paper: PMC8793221
Source: Rummagene, which extracts columns of genes from supplementary tables. Genes are given as human symbols even where the study used another organism, and not in the table's order.

Column: 12864_2022_8323_MOESM2_ESM.xlsx-dim1_0_associated_with_ST-Unnamed_3
Caption: first dimension (levels of expression the most associated with GE and LE cells) were TMEM1**2**  Additional file 2: Supplementary File 2. PCA correlated Genes. Description: List of genes correlated with the 2 dimensions of the PCA analysis
Genes (55): ACKR1, ACTA2, ACTG2, ADAMDEC1, APOA1, APOD, BCHE, CBLN2, CCL2, CCN3, CNN1, COL1A2, COL8A1, CXCL12, DES, FGF10, FMOD, FST, GADD45G, GPNMB, HOXA10, HSD11B2, IGF1, IGFBP2, INHBA, ISLR, ITIH4, LRRC17, LRRN1, MAOB, MFAP5, NPR3, NPY, NTS, OGN, P2RY14, P4HA3, PCDH9, PDLIM3, PTHLH, PTN, QRFPR, RASL11A, RRAD, RSPO3, SERPINB6, SFRP1, SFRP2, SMOC2, SPP1, STRA6, TAGLN, TNC, TPM2, WT1

Column: 12864_2022_8323_MOESM2_ESM.xlsx-dim1_0_associated_with_GE_LE-Unnamed_3
Genes (314): ACMSD, ACSM3, ADAM28, ADAMTS6, AGR2, AGT, AKR1B1, ANKRD22, ANXA8L1, AP1M2, AREG, ARHGEF16, ARHGEF37, ARMC3, ASPG, ATP13A4, ATP13A5, ATP1B1, ATP6V0A4, ATP6V1B1, AZGP1, B4GALNT2, BAIAP2L1, BAIAP2L2, BARX2, BCAS1, BCAT1, BICDL2, BPIFB1, BSPRY, CA8, CAPS, CAPSL, CBLC, CCDC146, CCDC190, CCL20, CCNA1, CCNB1, CD24, CDC50B, CDCA7, CDCP1, CDH1, CDH17, CELF6, CFAP144, CFAP263, CFAP45, CFAP52, CFB, CFTR, CGN, CHGA, CIBAR2, CIST1, CKMT1A, CLDN10, CLDN3, CLDN4, CLDN6, CLDN7, CLDN8, CORO2A, CPN1, CPT1B, CRIPTO, CST6, CWH43, CXADR, CYB561, CYP26A1, CYP2C18, CYP39A1, DACT2, DAW1, DCDC2B, DDO, DLX5, DLX6, DNAH5, DNAH6, DNAH9, DNAI3, DRC1, DRC2, DRC3, DSG2, DSP, DYDC2, DYNC1I1, EFEMP1, EHF, ELAPOR1, ELF3, ELMO3, ELOVL2, EMB, ENPP4, ENPP5, EPCAM, EPHX2, ERBB3, ESR2, ESRP1, EZR, F2RL1, FADS2, FAM216B, FAM3D, FAM81B, FGF9, FGFR2, FOLR1, FOLR3, FOXA2, FOXJ1, FOXRED2, FRK, FUT6, FYB2, FZD10, GABRP, GBP4, GCNT2, GIPC2, GJB5, GLYAT, GM2A, GNMT, GPT2, GRB7, GRHL2, GRP, GSTA1, HECW1, HKDC1, HOATZ, HOMER2, HSD17B13, IER3, IGSF5, IHH, IL6R, IRF6, KCNE3, KDF1, KIF20A, KLF5, KLK10, KRT18, KRT19, KRT7, KRT8, KRT9, KRTCAP3, KSR2, LAD1, LAMB3, LAMC2, LGR5, LLGL2, LRAT, LRATD1, LRP2, LRRC23, LRRC26, LRRIQ1, LTF, LY6G6C, LYPD6B, MAB21L4, MAL2, MAP7, MAPK13, MARVELD3, MATN4, MCOLN2, MCOLN3, MEP1B, MISP, MLPH, MME, MMP7, MPPED2, MS4A8, MSTN, MSX1, MUC1, MUC13, MUC20, MUC4, MYH14, MYO10, MYO1A, MYO5B, MYO5C, NME9, NPL, NPNT, NRCAM, NUSAP1, NXNL2, OCLN, OVOL1, OVOL2, PAX2, PAX8, PCP4, PDZK1, PDZK1IP1, PEBP4, PERP, PHGDH, PI3, PIGR, PIP, PKHD1, PKP3, PLA2G10, PLA2G4A, PLCH1, PLEKHB1, PLLP, PLS1, PRKCZ, PROM2, PRR15L, PRSS16, PRSS8, PRXL2A, PSAT1, PTGS2, PTPRF, RAB25, RASSF7, RBM47, RDH16, RHBDL2, RHPN2, RIBC1, RIBC2, RIPK4, RNASE12, RNF144B, RNF183, ROPN1, RORC, RSPH4A, RTP3, S100A2, S100G, SAXO4, SDR16C5, SEC14L3, SEL1L3, SERPINA1, SERPINB12, SERPINB5, SFTA2, SGPP2, SH3RF2, SLC11A2, SLC1A1, SLC22A16, SLC23A1, SLC27A6, SLC28A3, SLC2A12, SLC34A2, SLC35F3, SLC36A2, SLC39A2, SLC44A3, SLC44A4, SLC5A1, SLC7A4, SMPDL3B, SNAP91, SPAG17, SPAG6, SPDEF, SPINT1, ST14, STX19, STYK1, SUSD2, SVOPL, SYNE4, TACSTD2, TAT, TDRKH, TEKT1, TJP3, TMEM125, TMEM144, TMEM171, TMEM213, TMEM45B, TMPRSS2, TPD52L1, TRPV6, TSPAN1, TST, TUBB4A, UGT1A6, UHRF1, UPK3BL1, VGLL1, VWA3B, WFDC2, WIF1, WWC1, ZNF750

Column: 12864_2022_8323_MOESM2_ESM.xlsx-dim2_0_associated_with_GE-Unnamed_3
Genes (68): ACMSD, ACSM3, ADAMDEC1, AGT, ARMC3, ASPG, CCDC146, CFAP144, CFAP263, CFAP45, CFAP52, CIBAR2, CLDN8, CPN1, CYBRD1, DAW1, DCDC2B, DNAH5, DNAH6, DNAH9, DNAI3, DRC1, DRC2, DRC3, DYDC2, ELAPOR1, FAM216B, FAM81B, FGF10, FOXA2, GJB5, GLYAT, HOATZ, HPGD, HSD17B13, IHH, IL6R, ISLR, LRAT, LRRC23, MCOLN2, MCOLN3, MEP1B, MGP, MYOC, NME9, NPL, NRCAM, OGN, PLA2G10, PPP1R1B, PRSS16, PRSS35, RIBC1, RIBC2, RSPH4A, SAXO4, SCARA5, SDR16C5, SEC14L3, SFRP2, SLC27A6, SNAP91, SPAG17, SPAG6, TEKT1, VWA3B, WIF1

Column: 12864_2022_8323_MOESM2_ESM.xlsx-dim2_0_associated_with_LE-Unnamed_3
Genes (64): ADAMDEC1, APOA1, ARMC3, BCHE, BPIFB1, CAPS, CFAP144, CFAP263, CFAP45, CFAP52, CHODL, CIBAR2, CLDN8, COL1A2, CXCL12, DAW1, DCDC2B, DES, DNAH6, DNAH9, DNAI3, DRC1, DRC2, DRC3, DYDC2, ELAPOR1, ENPP4, ENPP5, FAM81B, FGF10, FMOD, GJB5, GLYAT, GM2A, IHH, IL6R, LRAT, LRRC23, LRRIQ1, MCOLN2, NPL, OGN, P4HA3, PCDH9, PDZK1, PENK, PIP, PLA2G10, RIBC1, RIBC2, ROPN1, SAXO4, SDR16C5, SEC14L3, SFRP2, SLC35F3, SLC36A2, SMOC2, SPAG17, SPAG6, TNMD, VWA3B, WIF1, ZBTB16

Column: 12864_2022_8323_MOESM1_ESM.xlsx-tpm_st-Unnamed_2
Caption: The total number of genes with more than **1**  Additional file 1: Supplementary File 1. TPM cell type. Description: List of Transcripts cell type-specific
Genes (268): ABCG4, ACAN, ADAMTS13, ADAMTS8, ADGRB3, ADGRF3, AGMAT, AGTR2, ANKRD1, ANKRD55, ANKUB1, ANO5, ANXA13, APLN, APOC3, ARL9, ARPP21, ASB10, ASCL4, BCL11A, BEST1, BHLHE22, BHMT, BRINP1, BTLA, CA12, CACNG5, CAMK2N2, CAPN12, CATSPERQ, CBLN4, CCDC38, CCL1, CCL11, CD164L2, CD40LG, CDH15, CDH9, CDK15, CELA3B, CHRNA2, CHRNA5, CITED1, CLEC1B, CMTM5, CNR1, COL28A1, COL2A1, CPB1, CSMD3, CSN2, CTNNA3, CTXN3, CYSLTR1, DDI1, DIO3, DIRAS2, DLK1, DLK2, DMRT2, DNER, DPEP3, DPF3, EDARADD, EEF1A2, ELAVL4, ENTREP2, FAM133A, FAM181B, FAM184B, FAT3, FBLL1, FBXL16, FBXO41, FCAR, FCRL1, FCRL6, FGF16, FGG, FOXC2, FOXD3, FRAS1, FRMD5, FXYD7, GABRA4, GABRB1, GADL1, GDF11, GDF5, GDNF, GJC3, GLP2R, GLYATL3, GPC2, GPR135, GPR142, GPR88, GSC, GSC2, H2BC13, H4C1, HCAR1, HCN4, HES4, HOXC11, HOXC6, HOXC8, HOXD13, HSPB7, HTR1B, IL13RA2, IL1RAPL2, IL31RA, INHA, INSC, IRS4, ISLR2, KCNA4, KCNA5, KCND2, KCNG1, KCNK3, KCNQ4, KCTD19, KCTD8, KHDC3L, KHDRBS2, KISS1R, KLF1, KLHL4, KLK5, KLK6, KLK8, KLRF1, KRT1, LACTBL1, LEFTY2, LGI2, LHFPL1, LMTK3, LRCH2, LRRC7, LRRC72, LUZP2, MARCHF1, MAS1, MATN1, MGARP, MLXIPL, MPO, MPZ, MRAP2, MS4A13, MUC15, MYBPH, MYH6, MYOT, MYOZ3, MYPN, NALF1, NCAM2, NDST3, NDST4, NEGR1, NFASC, NUDT10, NUDT11, OLFM1, OPRD1, OR4D9, OTOGL, PAQR9, PATL2, PCDH10, PCDH20, PCDHA3, PHYHIPL, PIANP, PITX2, PITX3, PLA2G2A, PLAG1, PLXNA4, POPDC2, POU2AF1, PPP2R2C, PRKG2, PRMT8, PRND, PROKR2, PSD2, PTGFR, PTK6, RAB39B, RAB3C, RAB40B, RASL10A, RGS17, RIMBP2, RIMS3, RIPPLY2, RNF175, S1PR4, SATB2, SCP2D1, SCRG1, SFRP5, SH2D5, SIRPB2, SIX3, SLC1A7, SLC30A2, SLC44A5, SLC7A2, SLC7A3, SLC7A9, SLC8A2, SMTNL1, SORCS2, SORCS3, SOST, SOX10, SOX8, SPATA22, SPIN4, SPP2, SPTBN5, SRL, SST, SSTR1, ST6GALNAC5, STK32A, STRA8, STX1B, SYN2, SYNPR, SYP, SYT16, TDRD12, TECRL, TFAP2B, TMEM132D, TMEM252, TMEM91, TREM1, TREML1, TRIM10, TRIM63, TRNP1, TRPC3, TSPOAP1, TTC24, TUB, TXLNB, UBE2QL1, UNC79, VAX2, VSIG2, VXN, WFIKKN2, WNT8B, WSCD2, XKR4, ZAN, ZC3H12B, ZCCHC13, ZNF804A, ZPBP

Column: 12864_2022_8323_MOESM1_ESM.xlsx-tpm_ge-Unnamed_2
Caption: The total number of genes with more than **1**  Additional file 1: Supplementary File 1. TPM cell type. Description: List of Transcripts cell type-specific
Genes (203): A4GNT, ADAM32, ADGRB1, AGXT, AIRE, ANGPTL3, ANKS4B, APOH, AQP11, ARL13A, ASB15, ATP6V1G3, AVPR1A, B3GALT5, B3GNT4, B4GALNT3, BEST2, BPIFA1, BTG4, C4BPA, C8B, CATSPERT, CBLIF, CCDC81, CCIN, CCKBR, CERKL, CFAP221, CFAP58, CFAP92, CHRM3, CIMIP2C, CLEC4G, CNGA4, CNTD1, COLEC11, CSRNP3, CYP2F1, DISP3, DNAH8, DNAJC5G, DPP10, DPP6, DPPA2, DPY19L2, DSCAM, DSCAML1, DTHD1, DYNLT2, DYNLT5, EDA, ELSPBP1, ERICH6, FAM181A, FAM187A, FCRLB, FER1L5, FFAR4, FGF21, FLACC1, FLRT1, FMO1, FOXN4, FREM1, FRMPD1, FRMPD2, FXYD2, GAD1, GAS2L2, GLB1L2, GPR61, GRIN2B, GRIP1, GRM3, GRM4, GRXCR1, GSDMA, GSX1, GUCA2A, H2BK1, HABP2, HEPACAM2, HEPHL1, HES5, HHATL, HNF4A, HTR1A, IBSP, ICAM5, IDO2, IRS2, IZUMO1, KCNG3, KCNS2, KLHL33, KLK14, KRT222, KRT23, KRT75, KRT78, KRT83, LCA5L, LDLRAD1, LKAAEAR1, LMNTD1, LRG1, LRRC18, LRRC56, LRRIQ3, MDGA2, MEIG1, MLIP, MRAP, MSI1, MYO3B, MYT1L, NHLRC4, NPAS3, NR1I2, NR1I3, NR2E1, NWD1, OPRL1, OR6Q1, P2RX6, PAH, PDE6A, PDE6C, PDYN, PDZRN4, PGBD5, PHGR1, PIK3C2G, PIPOX, PLA2G2C, PLEKHG7, PLIN5, PPP1R1C, PRL, PRLHR, PROC, PRPH, PRRT1B, PRSS54, RGR, RGSL1, RIMS2, SCGB3A2, SDR9C7, SEPTIN14, SERHL2, SEZ6L2, SFTPA1, SHISA3, SHISAL1, SLC12A5, SLC17A8, SLC25A48, SLC36A3, SLC6A15, SLC6A19, SLC6A2, SMIM18, SPATA4, SPATA45, SPHKAP, SRCIN1, STXBP5L, SULT2A1, SUN3, SUSD4, TBATA, TDRD9, TEX26, TEX46, TGM7, THAP10, THRSP, TLX2, TMCO2, TMEM151B, TMEM182, TMEM212, TMEM215, TMEM52B, TOMT, TRAPPC3L, TRIM66, TRPM8, TSSK6, TTC6, TTLL6, TTLL8, TUBA3D, TYR, UBE2U, UFSP1, VWA5B2, WDR38, WDR49, YIPF7, ZMYND10, ZSWIM2

Column: 12864_2022_8323_MOESM1_ESM.xlsx-tpm_le-Unnamed_2
Caption: The total number of genes with more than **1**  Additional file 1: Supplementary File 1. TPM cell type. Description: List of Transcripts cell type-specific
Genes (184): ABCB11, ABCC8, ACHE, ACTA1, ADAM7, ADAMTS16, ADGRD2, ADGRF1, ADGRF4, ADRA1D, ALK, ARK2C, ARTN, ASPRV1, BMP5, BPIFB6, BSN, C1QL2, C9, CA1, CA3, CACNA2D2, CAPN14, CAPN3, CARTPT, CATSPERH, CD207, CDH26, CDHR2, CEACAM16, CEL, CELF4, CELSR3, CHRND, CLCA1, CLCA2, CLDN9, CLSTN2, CNNM1, CSF2, CSF3, CTNNA2, CYP24A1, DCC, DCSTAMP, ECEL1, EDAR, ELAVL2, ENTPD8, EREG, FANCB, FGF19, FGF22, FOXA1, FOXE1, FOXN1, GFOD1, GLP1R, GLTPD2, GOLGA7B, GPR31, GRIN2A, GYS2, H2AC20, H3C2, H3C7, HAL, HAS1, HDGFL1, HS3ST5, HTR1D, IFNG, IL17F, IL17REL, IL19, IL24, IL36R, IL5RA, INAVA, ITGAD, ITIH1, KCNJ14, KCNQ3, KIRREL2, KLHDC8A, KLHL35, KLK9, KLRC1, KLRG2, LBP, LHFPL7, LIF, LIPH, LRRC10, LYZL1, MAB21L3, MAGEB4, MFAP3L, MMP1, MMP20, MOGAT2, MROH2A, MYMK, MYT1, NLRP12, NODAL, NPB, NTN5, NTSR2, OCSTAMP, ONECUT2, OTOP3, OTOS, PAK6, PAPPA2, PCLO, PCSK1, PCYT1B, PEX5L, PGLYRP4, PIWIL3, PLD5, PMCH, PRR11, PRRG3, PTPRN, RAB44, RBFOX3, RBPJL, RESP18, RFX8, RIMS2, RLBP1, ROBO3, RPP25, RPTN, SACK1C, SACK1E, SBK1, SEC14L6, SERPINB10, SERPINB4, SERPINF2, SEZ6, SH2D4B, SHC3, SLAMF9, SLC16A8, SLC18A1, SLC25A47, SLC26A3, SLC26A4, SLC30A10, SLC52A3, SLC5A5, SLC6A12, SLC6A18, SNCB, SNCG, SOAT2, SPTA1, STK32B, STS, SULT4A1, SV2C, SYT8, SYTL5, TAS1R3, TBR1, TENM2, TFAP2A, TFCP2L1, TM4SF4, TMEM40, TMEM63C, TSKS, TUBAL3, UNC5A, USP44, WNT3A, WNT7B, ZBED2, ZP3, ZYG11A

Column: 12864_2022_8323_MOESM4_ESM.xlsx-ST-Unnamed_7
Caption: discussed here from lists of DEGs obtained for GE and ST cells (Supplementary file **4**)  Additional file 4: Supplementary File 4. Lists of DEGs. Description: Lists of genes differently expressed in LE, GE and ST cells from high and low progesterone cows
Genes (186): ACAT2, ACMSD, ACSM3, ADAMTS1, ADAMTS18, ALDOC, ANXA2, AP2M1, APEX1, ARHGDIB, ASIP, ATAT1, ATP13A4, ATP13A5, B3GAT2, B3GNT4, B4GALT2, B9D1, BCAT1, BPIFB1, C5AR2, CAMK2A, CCDC102B, CD53, CD63, CDC42BPA, CELA3B, CENPH, CGN, CHRNB4, CLDN8, CNOT4, COCH, CRABP1, CRYBB1, CXCR4, CXCR5, CYP2C18, DACT2, DEFB4A, DLX5, DNAJC22, DOK6, DSCAM, EEF1D, EEF1G, EPHX2, ERC2, ESR2, EVPL, F2RL3, FAM131B, FAM13B, FBLN7, FCRLA, FHIP1A, FLRT2, FOXA2, FST, GARRE1, GPR15LG, GRB7, GXYLT2, H3-3B, HACD4, HECW1, HNF1A, HNF1B, HOXB2, HOXB6, HOXB8, HSD17B13, IER2, IGSF11, IGSF5, IRF6, KCNMB2, KDF1, KLC3, LAMA2, LRP2, MAPK13, MAPK4, MARVELD3, MCL1, MCOLN2, MCOLN3, MEGF11, MEP1B, MFAP5, MID1IP1, MIEF2, MMP3, MMRN2, MOB3B, MPV17L, MS4A1, MSX1, NDRG4, NKAIN1, NOS1, NPHS1, NPL, OSBP2, OSTN, OVOL2, OXT, OXTR, P4HA2, PCBP1, PCBP3, PCSK6, PDE6H, PECR, PENK, PIP, PLA2G10, PLAAT1, PLIN4, PNPLA2, POP1, PPP1R15A, PPP1R1C, PRR15, PSMD10, PYCR1, RAB3B, RAB3C, RACK1, RALGAPA1, RALGPS2, RASGEF1B, RNASE11, RNF182, RNF186, RPL8, RSU1, RTRAF, RYR2, SDK2, SDR16C5, SERF1A, SH3PXD2B, SIRT6, SLC17A9, SLC1A1, SLC27A2, SLC28A3, SLC35D3, SLC35F3, SLC36A2, SLC39A2, SMIM3, SOSTDC1, SOWAHB, SOX17, SPACA6, SPAG6, SPDYC, SPIB, SPRY2, SPSB1, STX19, SVOPL, SYNE4, TDRKH, TES, TMEM144, TMEM263, TMEM98, TNC, TNFRSF13B, TNFRSF9, TNFSF8, TP53INP1, TTLL1, TUBB, UBC, VDAC3, VIL1, WDR11, WHAMM, WNT2, YKT6, ZC3H12D, ZFP36

Column: 12864_2022_8323_MOESM4_ESM.xlsx-GE-Unnamed_7
Genes (353): ABCB10, ACACA, ACP5, ACTL6B, ADAM28, ADAMTS18, ADAMTS6, ADAMTSL2, ADGRV1, ADORA1, AKR7A2, ALDH1A2, ANLN, ANO2, ANXA1, APEX1, AQP4, ARF3, ARHGEF19, ARNT2, ARPIN, ASNS, ASPM, ATG2B, ATP2A3, ATP6V0D2, AUH, AURKB, AXIN2, B3GNT8, B9D1, BEX3, BEX5, BFAR, BMF, BMP7, BPI, BTRC, BUB1, BUB1B, C1QL1, C5AR2, CALCOCO2, CAPN6, CAV2, CAVIN4, CCDC80, CCDC88B, CCN4, CCNA2, CCNB2, CCNO, CCPG1, CCSER1, CD36, CD44, CD5L, CDC20, CDC20B, CDC6, CDCA3, CDCA4, CDCA5, CDCA8, CDK14, CDT1, CELA1, CENPF, CENPK, CENPW, CEP68, CHN2, CHRNA3, CHST10, CKAP2, CKS2, CLDN10, CRABP2, CRTAP, CSKMT, CYBRD1, DBN1, DCUN1D3, DDHD2, DELE1, DENND5B, DHDH, DHTKD1, DIAPH3, DLG5, DLGAP5, E2F7, ECPAS, EED, EEF1G, EIF2AK1, EMID1, ENPEP, ENTPD2, EPC1, EPHB1, EPHB2, EPHB6, ERP27, ESR1, EXT1, FAS, FBLIM1, FBLN7, FBN2, FBXL22, FBXW4, FKBP10, FLVCR1, FMO4, FRY, FRYL, FUT1, FZD10, FZD2, GABRB2, GAL3ST3, GAPDH, GCDH, GJA1, GK, GMEB1, GPC4, GPNMB, GPX7, GSDME, H2AC25, HAS3, HCN4, HJURP, HPN, HPSE2, HR, HS3ST3A1, HSD11B1L, HTR4, IDH1, IFITM10, IGSF9, IL17RC, ILF2, IP6K2, IPO5, ISM1, ITSN2, JMY, KCNAB2, KCNE3, KCNN4, KIF12, KIF15, KIF18B, KIF20A, KIF22, KIF2C, KIF4A, KIFC1, KPNA2, KYNU, LBH, LCN15, LCN2, LIPT2, LOXL1, LRFN4, LRRC3, LYRM1, MAB21L4, MAGED2, MAGED4B, MAP2K6, MAPK4, MARCKSL1, MDK, MED13L, MEX3A, MGAT5B, MKI67, MLX, MMP13, MMP9, MND1, MNMIP1, MOXD1, MRTFA, MRTFB, MTFP1, MYL6B, NAA16, NCAPG, NDC80, NDE1, NEMP2, NKD1, NODAL, NOTUM, NPAT, NPC1, NPPC, NPR3, NPY, NRM, NT5C, NTRK1, NUSAP1, OAZ2, OLFM2, OSBPL8, OXTR, P4HA2, PAK6, PALD1, PAQR7, PARN, PATL1, PCDHGC4, PCGF3, PCGF6, PCLAF, PDXK, PIEZO2, PIF1, PIMREG, PKDCC, PLD3, PLPP3, PLSCR3, PNPLA2, POLE3, PPM1J, PPP2R2A, PPP2R3A, PRC1, PRDX2, PRDX4, PREX1, PRMT2, PSD, PTK2B, PTPN5, PTTG1, PUS7, RAB11FIP1, RAB34, RACK1, RAD54L, RALGPS1, RBBP8NL, RC3H1, REEP4, RELL2, REXO5, RFX5, RIMKLB, RNF111, RNF149, RPL8, RRM2, RTN4RL2, S1PR2, SCN1A, SCNN1B, SEC22C, SERGEF, SERPINB12, SESTD1, SETX, SGK3, SH2D4A, SHISA2, SHTN1, SIDT2, SKA3, SLC19A1, SLC22A5, SLC25A35, SLC25A6, SLC2A5, SLFN11, SMARCAD1, SMG1, SMPX, SNRNP48, SNX25, SOCS2, SOSTDC1, SPAG5, SPDL1, SPINK7, SPNS3, SRSF12, SRSF5, SSC4D, SSUH2, ST6GAL2, STON1, STX3, SULF2, SURF6, SYNRG, TAC3, TACC3, TAF3, TAF5, TBC1D1, TCAIM, TG, TGFBI, THADA, THOC2, TLE3, TNC, TNFRSF13B, TNFRSF1B, TNNC1, TOP2A, TP53INP1, TPK1, TRDMT1, TSPAN11, TSPAN2, TSPAN6, TTK, TUBA1A, TUBA1B, TUBB, TUBB4A, UBE2C, UBR5, UHRF1, UNC93A, UPK1B, UPK3BL1, USP32, UTP18, VCAN, VEGFA, VPREB1, VWA2, WDR6, WNT10A, YWHAB, YWHAQ, ZBTB40, ZNF274, ZNF300, ZNF713, ZNRF3

Column: 12864_2022_8323_MOESM4_ESM.xlsx-LE-Unnamed_7
Genes (101): ABO, ACOT9, ACTN3, AGPAT2, ALDH7A1, ALDOB, AMMECR1, ANAPC10, ARHGEF19, ARVCF, BCAS3, BCL9, CCNT1, CDC20, CDCA8, CENPK, CEP85, CHEK1, COL14A1, CRYGS, CTR9, CTSV, DNAJB5, DNAJC30, DNASE2, DTL, EPPK1, FAM163A, FIBIN, GATM, GDF11, GLYATL3, GPCPD1, GPR173, HASPIN, HERC2, HES2, HMMR, HNF1B, HPRT1, HPSE2, IP6K2, ITGB5, JMY, KIF4A, KLHL40, LGMN, LIFR, LMNB1, MAPRE2, MMP13, MPZL1, MYBL2, MYZAP, NCDN, NEK2, NPPB, NUSAP1, ORAI2, PAPSS2, PAQR4, PBK, PLEKHA1, PRKAR2B, PSAT1, PTAFR, PXK, RNF207, RYR2, S100A4, S100PBP, SASH1, SDC1, SELENOP, SERPINI1, SETD7, SGCA, SHCBP1L, SLC1A4, SLC25A38, SLC26A9, SLC29A4, SLC2A5, SLC49A4, SMIM10, SPAG5, SYCP2, TEAD4, TEX11, THBS2, THOC2, TNS4, TOP2A, TRPA1, UBE3B, UPK1B, VMA22, WDR73, WNK1, ZFPM2, ZNF793

Column: 12864_2022_8323_MOESM4_ESM.xlsx-interactionST_GEpval0_05-Unnamed_1
Genes (733): ABCA3, ABL2, ABO, ACACA, ACBD6, ACSM3, ADA2, ADAM15, ADAM28, ADAMTS1, ADAMTS6, ADAMTSL2, ADGRE5, ADGRV1, ADPRS, ADRA2A, AKAP14, ALDH1A2, AMDHD1, AMER1, AMMECR1L, ANGPTL7, ANKRD39, ANO2, ANXA1, AP1M2, AP5B1, APOA4, ARC, ARHGAP21, ARHGDIB, ARHGEF15, ARHGEF19, ARL14, ARMC10, ARMCX1, ARNT2, ARPC1B, ART3, ASB9, ASIP, ATP10A, ATP13A4, ATP13A5, ATP2A3, ATP6V0A4, ATP6V0D2, AXIN2, AZGP1, B3GNT4, B3GNT6, B4GALT2, BACH2, BAG3, BCL11A, BECN1, BHLHA15, BIRC2, BMF, BMP2K, BMP6, BPIFB1, BRD2, BRINP2, BTG1, BTRC, BUB1, C1QL1, C1QTNF2, CA9, CALCOCO2, CAMK2B, CAMKV, CAMSAP3, CAPN6, CAVIN4, CCDC102B, CCDC34, CCDC60, CCL11, CCL24, CCL26, CCN6, CCND1, CCNI, CCNO, CD1A, CD320, CDC20, CDC20B, CDC42BPA, CDCA5, CDH11, CDH2, CDK13, CDKN2AIP, CDT1, CDYL2, CELA1, CELF6, CEND1, CENPI, CENPK, CFAP251, CFAP73, CHN2, CHRND, CITED1, CKAP2, CKAP2L, CKS2, CLDN10, CLDN4, CLDN8, CLSPN, CNIH2, CNIH3, CNTLN, COL13A1, COL4A5, COLEC12, CORO6, COX6B2, CPED1, CPVL, CRB3, CREB3L1, CREB3L4, CREG2, CRYBG2, CSMD1, CSRP2, CTBS, CXCL2, CXCL3, CXCR4, CXCR5, CYB561, CYBRD1, CYLC1, CYP26B1, CYP2C18, CYP2F1, DACT2, DCDC2B, DCTN2, DCUN1D3, DDHD2, DEAF1, DEGS2, DEPDC1B, DHRS7, DHTKD1, DHX58, DIAPH3, DIPK2A, DIRAS2, DLG5, DLX5, DMPK, DNAJA1, DNAJA4, DNAJC12, DNAJC22, DNASE1L2, DND1, DNMT3B, DOC2A, DOCK7, DOCK8, DOK6, DPEP1, DPEP2, DPEP3, DRC3, DSCAM, DSEL, DSTYK, DTL, DUSP26, DYNLT4, E2F7, EBF4, ECPAS, EED, EFNB2, EIF4G3, EIF5A2, ELF3, ELOVL2, ELOVL7, EMID1, EML3, ENKD1, ENPEP, ENTPD1, EPB41L3, EPHA7, EPHB1, EPHB2, EPHB4, EPHB6, EPHX2, EPPK1, EPSTI1, ERAP2, ERC2, ERN2, ERP27, ESPL1, ESR1, ESR2, ESRRA, EYA3, F2RL3, FAHD2A, FAM131B, FAM13B, FAM229A, FAM81B, FANCB, FAS, FASN, FBN2, FBXL22, FBXO40, FCER2, FCRLA, FGF12, FGF21, FILIP1L, FLACC1, FLT4, FLVCR1, FOLR3, FOXA2, FOXJ1, FOXRED2, FRAS1, FST, FUT1, FZD10, FZD2, GADD45B, GAL3ST1, GAL3ST3, GALR1, GAPT, GARRE1, GAS2L2, GAS6, GATA2, GGTA1, GHRH, GK, GLOD4, GNG3, GNL3L, GP5, GPCPD1, GPR15LG, GPR4, GPR52, GPR68, GRXCR1, GSTT2, GYS2, HAS3, HECW1, HEPACAM2, HES1, HES2, HES5, HEXIM1, HEYL, HIP1, HIPK4, HLCS, HMGXB4, HNF1A, HORMAD2, HOXA2, HOXA3, HOXB2, HOXB8, HPCAL1, HPDL, HR, HSD11B1L, HSD17B13, HTR4, HYAL2, ICAM4, ICOS, ID1, ID3, IER2, IFI44L, IFT140, IFT46, IGSF11, IGSF5, IHH, IL17RE, IL1R2, IL2, IMMP2L, INAFM2, ING2, IPO5, ISG15, ISM1, ISYNA1, ITGA10, ITGA3, ITIH4, ITPR3, ITPRIP, JAG1, JAGN1, JUNB, KCNAB2, KCNE3, KCNH4, KCNK5, KCNMB2, KCNQ3, KCTD17, KDF1, KERA, KHDRBS3, KIAA0319L, KIF15, KIF18A, KIF18B, KIF22, KLC3, KLHDC8B, KLHL23, KLRG1, KPNA2, KYNU, LAMB2, LAPTM4B, LARGE2, LCA5, LCMT1, LDHD, LGALSL, LIMCH1, LINGO2, LIPH, LIPT2, LMAN1L, LMTK2, LRFN4, LRIT3, LRP1B, LRP2, LRRC18, LRRC2, LRRC3, LRRC9, LRRCC1, LRRN1, LSR, LTB, LTBP1, LUZP2, LY86, LYPD5, LYRM1, MAGED2, MAL, MAMDC2, MAP2K6, MAP6, MAPDA, MAPK13, MARCKSL1, MARVELD3, MATN2, MCM9, MECOM, MED22, MED27, MEP1B, MEX3A, MFAP3L, MFSD2A, MGAT5B, MID1IP1, MINDY3, MMP13, MMP28, MMP3, MMRN1, MMRN2, MNMIP1, MOB3B, MOXD1, MPHOSPH9, MPV17L, MRTFA, MS4A1, MSLN, MSX1, MT1E, MTF2, MX1, MYB, MYCN, MYO10, NAV3, NCAPG, NCEH1, NDC80, NDE1, NEDD9, NELFE, NEMP2, NHLRC4, NKAIN1, NKD1, NOS1, NOTCH4, NOTUM, NOXA1, NPC1, NPHP1, NR0B1, NRG2, NSMF, NTRK2, NUDT11, NWD1, NYX, OLFM1, OR5D18, OSBPL8, OTOGL, OTUD5, OVOL2, OXA1L, OXER1, P2RX1, PABPC1, PAK1, PAK3, PAK6, PARN, PARP10, PARP14, PARP8, PATL1, PAX8, PBK, PCBP1, PCDHGC4, PCGF3, PCSK6, PDCL2, PDE4C, PDE6H, PDE9A, PDGFC, PECR, PENK, PEX19, PGM2, PHACTR1, PIF1, PIGM, PIK3R6, PIP, PIWIL1, PKDCC, PKIA, PLA2G10, PLA2G2C, PLA2G3, PLAAT1, PLP2, PLS1, PNPO, PODXL, POLE3, POLQ, POLR2D, PPM1A, PPP1R1C, PPP2R2A, PRC1, PRKCA, PRKG2, PRMT2, PROM2, PROSER3, PRR13, PRR15, PRR5, PRSS16, PSD4, PSMB10, PSMD10, PSMD13, PTK2B, PTPRD, PTPRU, PYY, R3HDM4, RAB26, RAB3C, RABEP1, RAD54L, RALBP1, RALGAPA1, RALGPS2, RAPGEF3, RAPGEF5, RASL10B, RASSF4, RBBP8NL, RC3H1, REEP4, RELL2, RERG, REV1, REXO5, RFX5, RHEB, RHEX, RIGI, RIMKLB, RIN1, RNASE11, RNASEH2A, RNF182, RNF183, RNF186, RNPEP, ROGDI, ROPN1, RRAGA, RTN1, RTN4RL2, SAA2, SAMD11, SAMD13, SAMD5, SAMHD1, SANBR, SCN11A, SCN1A, SDR16C5, SDSL, SEC14L2, SEC61A2, SEMA3D, SEMA5A, SEMA6A, SERGEF, SERINC5, SERPINB12, SERPINI2, SETD3, SETX, SFXN1, SHISA2, SIDT2, SIL1, SIX4, SKA3, SKIL, SKP2, SLC12A2, SLC17A9, SLC1A1, SLC1A2, SLC1A4, SLC27A3, SLC28A3, SLC30A1, SLC34A3, SLC35A1, SLC35D3, SLC35F3, SLC38A1, SLC39A10, SLC39A13, SLC6A17, SLC6A6, SLC9B2, SLITRK4, SMAD6, SMARCAD1, SMG1, SMG6, SMPX, SNCG, SNRNP48, SNTB1, SNX25, SOWAHB, SOX17, SPAG6, SPARCL1, SPDYC, SPIB, SPIN2A, SPNS2, SPNS3, SPOPL, SPTA1, SPTLC3, SRBD1, SRP72, SSUH2, ST18, STAC, STEAP3, STMN2, STON1, STRADB, STRC, STS, STXBP5L, SUN2, SURF6, SUSD5, SYNE4, SYNPO, SYT17, TACC3, TACR3, TAMALIN, TAPBPL, TAS1R1, TBC1D1, TCAIM, TCF12, TCIM, TCP11L1, TDRKH, TEK, TEKT4, TENM1, TEX15, TFAP2C, TG, THADA, THSD1, THSD4, TIGD3, TIGD7, TIPARP, TKFC, TLE2, TMBIM4, TMEFF1, TMEM108, TMEM120B, TMEM125, TNFRSF13C, TNFRSF1B, TNFRSF9, TNFSF12, TNFSF13, TNFSF8, TNFSF9, TNIP3, TNNC1, TNS3, TOM1L1, TOP2A, TOX, TPK1, TPST2, TPX2, TRDMT1, TRIB1, TSC22D4, TSPAN19, TSPAN2, TST, TTC13, TTC29, TTK, TTLL1, TUBB4A, TUBB4B, TUSC3, UBA7, UBAP2, UBAP2L, UBE2C, UBR5, UGT2A1, UNC13D, UNC5B, UNC93A, UPK1B, UROC1, USP31, UTP18, VAMP2, VAT1, VOPP1, VSIG1, VWA2, VWA3A, VWA3B, VWA5A, VWA7, WDR6, WDR77, WDR93, WDTC1, WLS, WNT5A, WSCD2, ZBTB40, ZBTB9, ZC3H12A, ZFP36, ZFP36L1, ZFPL1, ZNF354A, ZNF354C, ZNF385B, ZNF84, ZNRF3, ZYG11A
